Paper: PMC12090188
Gene lists read by software from the paper's tables and supplementary files (Rummagene). Names were converted to human gene symbols, whatever the organism studied; row order is not kept.

Column: jtd-17-04-2321-supplementary.pdf-2-Gene
Genes (20): AIF1, C1QA, C1QB, C1QC, CCL3, CCL3L3, CXCL8, FCER1G, HLA-DMA, HLA-DPA1, HLA-DPB1, HLA-DQA1, HLA-DQB1, HLA-DRA, HLA-DRB1, LAPTM5, LST1, LYZ, MS4A6A, TYROBP

Column: jtd-17-04-2321-supplementary.pdf-3-Gene
Genes (110): ADAP2, ADH1B, AIF1, ALOX5, ALOX5AP, APOC1, ARHGAP30, ARRB2, BCL2A1, C1QA, C1QB, C1QC, C1orf162, C5AR1, C7, CALD1, CCL3, CCL3L3, CCL4, CD37, CD53, CD63, CD69, CD74, CD83, CD84, CD86, CD93, CFD, CLEC7A, COL1A1, COL1A2, COTL1, CPVL, CSF2RA, CTHRC1, CTSS, CXCL8, CXCR4, CYBB, CYRIB, DOK2, DUSP2, EVI2B, FCER1G, FCGR2A, FCGR3A, FGL2, FMNL1, FTL, FYB1, G0S2, GMFG, GPR183, GPSM3, HAVCR2, HLA-DMA, HLA-DMB, HLA-DPA1, HLA-DPB1, HLA-DQA1, HLA-DQB1, HLA-DRA, HLA-DRB1, HLA-DRB5, IFI30, IGSF6, IL10RA, IL1B, ITGAX, ITGB2, LAIR1, LAPTM5, LCP1, LCP2, LGALS1, LILRB4, LITAF, LST1, LYZ, MPEG1, MS4A6A, MS4A7, MYO1F, NCKAP1L, NFKBIA, OLR1, PDE4B, PECAM1, PHACTR1, PLEK, PTGER4, PTPRC, RBM47, RGS1, RNASE6, SERPINA1, SERPINH1, SIGLEC1, SLCO2B1, SORL1, SPARC, SPI1, SRGN, TNFAIP3, TNFRSF1B, TNFSF13B, TPM2, TYROBP, VAMP8

Column: jtd-17-04-2321-supplementary.pdf-4-Gene
Genes (107): ADA2, APBB1IP, APOBR, APOE, ARHGAP15, ARHGDIB, B3GNT5, BIN1, BTG1, CAVIN3, CCL4L2, CD163, CD33, CD48, CD68, CEBPA, COL3A1, COL6A2, COL6A3, CORO1A, COXFA4L3, CREM, CSF1R, CST3, CTSH, CTSK, CXCL2, CXCL3, CYBA, CYTH4, DOCK2, DOCK8, EEF2K, FCGR1A, FCGR2B, FN1, FRMD4B, GIMAP4, GPCPD1, GPR34, GPRIN3, GPX3, HCST, HLA-DOA, IER3, IER5, IFITM3, IKZF1, IL18, IL2RG, INPP5D, IRF8, ITGB1, JAML, KDM6B, KYNU, LAT2, LGALS2, LILRB1, LPXN, LY86, MICAL1, MNDA, MRC1, MS4A4A, MXRA5, NAMPT, NBL1, NCF2, NIBAN1, NNMT, NPC2, NR4A2, NR4A3, OGFRL1, PCOLCE, PSAP, PTAFR, PTPN6, RAB20, RARRES2, RASGRP3, RASSF4, REL, S100A16, SAMHD1, SAMSN1, SAT1, SELENOM, SERPINB9, SH2B3, SLC11A1, SP110, STX11, SYNGR2, TAGAP, TBXAS1, THY1, TIMP2, TLR7, TMEM273, TREM2, UCP2, UNC93B1, YTHDF1, ZFP36, ZNF331

Column: jtd-17-04-2321-supplementary.pdf-5-Gene
Genes (105): ABI3, AEBP1, ALCAM, ALDH2, ANTXR1, AP1M1, ARHGAP18, ATF3, ATF5, C3, CALHM6, CALU, CD14, CD52, CD99, CELF2, CIITA, CLEC4A, COL5A2, COL6A1, CPM, CSF3R, CSRNP1, CSTB, CXCL16, CYTIP, EDF1, EPB41L3, F13A1, FFAR4, FOS, GNA13, GPR132, GRB2, GRK3, GRN, HMOX1, HSPB1, IGFBP5, ISLR, ITGAL, KLF4, LGALS8, LMO2, LRRC25, LRRFIP1, MAGED2, MBP, METRNL, MFGE8, MGP, MMP11, MRPL51, MSR1, MXRA8, MYDGF, MYL6, MYL9, NCF4, NFIA, NFKBID, NFKBIZ, NLRP3, OSM, OTUD1, PABPC1, PARVG, PDLIM2, PDLIM7, PER1, PHB1, PILRA, PKM, POLR2F, PREX1, PTMS, RARA, RENBP, RGS10, RGS19, RHBDF2, RHOC, RNASET2, RPS6KA1, S100B, SEMA4A, SGK1, SLAMF8, SLC15A3, SLC8A1, SOD2, SPARCL1, SPN, ST3GAL6, STAT5A, SYK, THBS2, THEMIS2, TPM1, TPM4, TRIB1, TSPAN33, TTF2, VMA21, ZNF385A

Column: jtd-17-04-2321-supplementary.pdf-6-Gene
Genes (16): ADH1B, C7, CD37, CD74, CLEC7A, CXCR4, HLA-DMA, HLA-DMB, HLA-DPA1, HLA-DPB1, HLA-DQA1, HLA-DQB1, HLA-DRA, HLA-DRB1, IGSF6, LST1
